Paper: PMC8396191
Gene lists read by software from the paper's tables and supplementary files (Rummagene). Names were converted to human gene symbols, whatever the organism studied; row order is not kept.

Column: ijms-22-08924.nxml--Gene
Caption: 25 were White (1 Hispanic, 1 Ashkenazi Jewish), 5 African-American, and 2 were Asian (**Table 1**)  Demographics and germline variants in IBC patients. IBC subtype, age at onset of the disease, race, overall survival (OS), and germline variants are indicated. Germline pathogenic (red), likely pathogenic (blue), and variants of uncertain significance (black). Normal tissue or whole blood samples were available for 20 patients (Pt-1 to Pt-15, Pt-19, Pt-20, Pt-21, Pt-24, and Pt-28) to confirm germline variants. † Putative germline variants. (1) Patient alive; (2) last record available. * Stop codon. Abbreviation: W, white; AA, African American; H, Hispanic; AJ, Ashkenazi Jewish heritage; TN, triple negativePALB2MSH2MUTYHBRCA1ESR1BRCA2KMT2CBARD1RAD51CFANCCErbB2ATMCHEK2† ATM† IRAK4† NCOR1
Genes (5): BRCA2, ESR1, FANCC, KMT2C, MSH2
